Paper: PMC12730325
Gene lists read by software from the paper's tables and supplementary files (Rummagene). Names were converted to human gene symbols, whatever the organism studied; row order is not kept.

Column: cancers-17-03969.nxml-Table_1-Gene
Genes (10): CCNE1, BRCA2, ERBB4, PTPN11, RAD51B, C11orf65, PALB2, ESR1, DNMT3A, ATM

Column: cancers-17-03969.nxml-Table_3-Gene_Symbol
Genes (37): PEX14, CCDC91, MAP3K1, POU5F1B, LSP1, LMX1B, EXO1, BRCA2, FLACC1, CCDC170, EBF1, CASP8, SLC4A7, TNS1, PAX9, CDKN2A, FTO, TBX3, FOXP1, APOBEC3A, PALB2, ESR1, RANBP9, ZMIZ1, CHEK2, SETBP1, TOX3, FGFR2, ATM, MRPS30, NEK10, ZNF365, MLLT10, STXBP4, DNAJC1, ZFP36L1, ADAM29
